Gene lists read by software from the paper's tables and supplementary files (Rummagene). Names were converted to human gene symbols, whatever the organism studied; row order is not kept.

Genes (7): CCL5, CSF1, CSF2, GAPDH, JUN, MMP9, TRAF1
Column: TCA-16-e70194.nxml-TABLE_1-Gene_name

Paper: PMC12670297
